Paper: PMC11187151
Gene lists read by software from the paper's tables and supplementary files (Rummagene). Names were converted to human gene symbols, whatever the organism studied; row order is not kept.

Column: 41598_2024_62753_MOESM2_ESM.xlsx-Supplement_Table_1-Supplement_Table_1
Genes (12): CADM3, SLC22A9, CENPQ, TGFBR2, MRE11, PIM1, PSIP1, RPL22, ACVR2A, ZNF2, LRIG2, DIDO1
